Gene lists read by software from the paper's tables and supplementary files (Rummagene). Names were converted to human gene symbols, whatever the organism studied; row order is not kept.

Genes (23): BCOR TFAP2A CRYBA4 USP9X PMPCA GBA2 COL18A1 MAN2B1 RPGR ZNF408 ADAM9 EPG5 SLC4A4 SLC2A1 CC2D2A HOXD13 WFS1 SREBF2 CRYBB1 MYO7A COL1A2 HSD17B4 RECQL4
Column: Table_2.DOCX-0-Gene
Caption: genes in the six probands and the reasons for excluding them are listed in **Supplementary Table 2**  Other variants that were detected in the six unrelated congenital cataracts probands  Click here for additional data file

Paper: PMC8554029
